Paper: PMC6613430
Gene lists read by software from the paper's tables and supplementary files (Rummagene). Names were converted to human gene symbols, whatever the organism studied; row order is not kept.

Column: AIAN-22-341.nxml--Type; AIAN-22-341.nxml--Gene
Caption: them 11 children who had genetically confirmed HSP (details given in Tables 1 and **2**)  Spastic paraplegia types and genetic findingsDDHD2AP5Z1FA2HCYP2U1AP4M1RAB3GAP2USP8SPASTAMPD2
Genes (9): FA2H, CYP2U1, SPAST, AP5Z1, USP8, AMPD2, DDHD2, AP4M1, RAB3GAP2
